Paper: PMC7736620
Gene lists read by software from the paper's tables and supplementary files (Rummagene). Names were converted to human gene symbols, whatever the organism studied; row order is not kept.

Column: mmc4.xlsx-Li_et_al_2007-Triplicated_genes_in_Dp_16_mice_that_play_a_role_in_the_function_of_the_immune_system_red_Table_from_Li_et_al_2007
Caption: altered in the hippocampi of DS people, 20 were related to the immune system (**Table S4**)  Table S4. Dysregulated Pathways in DS When Compared to Control Individuals from Human RNA-Seq Data in Figure 7A and Common between Our Study and the Literature, Related to Figure 7Highlighted in red are immunological pathways common among Our Study, Lockstone et al. (2007), and Olmos-Serrano (2016). Triplicated genes in Dp(16) mice that play a role in the function of the immune system (red) modified from Li et al. (2007) in accordance with our study
Genes (98): KRTAP19-1, PSMG1, OLIG2, B3GALT5, MX2, SYNJ1, ADAMTS5, LIPI, ERG, DYRK1A, HUNK, CRYZL1, CLDN8, KRTAP21-2, RIPPLY3, PIGP, KRTAP8-1, CHAF1B, DONSON, IL10RB, KRTAP13-3, CLDN14, CXADR, RBM11, TMPRSS2, SETD4, GABPA, SMIM11, OLIG1, KRTAP21-1, TIAM1, LTN1, KRTAP19-5, JAM2, GET1, KRTAP6-2, RUNX1, C21orf91, CHODL, KRTAP13-2, USP25, KRTAP13-1, KRTAP20-1, PCP4, USP16, NCAM2, ETS2, CCT8, MORC3, ADAMTS1, BRWD1, RIPK4, ITSN1, GRIK1, RCAN1, CLIC6, KCNE1, MIS18A, KCNJ15, CBR1, ATP5PF, KRTAP19-4, DSCAM, MRPL39, APP, KCNJ6, KCNE2, CBR3, CFAP298, TMPRSS15, BACH1, IFNAR2, SH3BGR, TMEM50B, HSPA13, TTC3, SOD1, KRTAP19-2, ATP5PO, CLDN17, SIM2, HLCS, BACE2, MX1, SAMSN1, DOP1B, BTG3, VPS26C, NRIP1, SON, IFNGR2, CYYR1, HMGN1, ZBTB21, FAM3B, IFNAR1, GART, PRDM15
